Source: Rummagene, which extracts columns of genes from supplementary tables. Genes are given as human symbols even where the study used another organism, and not in the table's order.

Genes (65): ABL1, ACVR1, ALK, APC, ARID1A, ATM, BCL2L1, BRINP3, CCND1, CDC73, CDK12, CDKN1A, CDKN2C, CSF1R, CTCF, CYP2D6, DIS3, EPCAM, EPHA3, EPHB1, ESR1, FANCL, FANCM, FGF4, FGF6, FGFR3, FLT4, GATA2, H3-3B, H3C8, HSD3B1, INHA, IRS2, KLF4, KRAS, MAP3K13, MEN1, MGAM, MSH2, MSH3, NAV3, NBN, NT5C2, NTRK1, PDCD1, PIK3CA, PIM1, PMS2, PPP2R2A, PTPRO, RAD51B, RAD52, RIT1, RPS6KB2, SDC4, SDHD, SMAD3, SOCS1, STAT4, STK11, TENT5C, TRIM58, VEGFA, WT1, ZNF703
Column: 13000_2024_1558_MOESM1_ESM.xlsx-Sheet1-Appendix_Gene_List

Genes (57): ABL2, ACVR1, ATM, BARD1, BCL2L11, BTG1, CCND2, CD274, CDH1, CDKN1B, CEBPA, CHEK1, CTLA4, CTNNB1, DNAJB1, DPYD, EGF, EPHB4, ERBB2, FANCA, FAT1, FGFR4, FOXA1, GATA3, H3-5, H3C10, HSP90AA1, INHBA, JAK1, KLHL6, LRP1B, MDC1, MED12, MET, MLH1, MSH6, NCOA3, NCOR1, NTRK2, NUP93, PDK1, PIK3CB, POLD1, PRKDC, PTPRS, RAD54L, RNF43, RUNX1, SETD2, SLC34A2, SMAD4, SMARCD1, STAT5A, STK11, SYK, TRPC5, VEGFB
Column: 13000_2024_1558_MOESM1_ESM.xlsx-Sheet1-Unnamed_1

Genes (58): ABRAXAS1, ALOX12B, ATM, ATR, BCL10, BLM, BTG2, CCND3, CD74, CDK12, CDKN1C, CENPA, CHEK2, CTNNA1, DAXX, DNMT1, ERG, EZH2, FBXW7, FRS2, GATA4, H3C11, HGF, HOXA13, INSR, JAK2, KMT2A, LTK, MEF2B, MLH1, MRE11, MST1R, NBN, NCOR2, NF1, NRG1, NTRK3, P2RY8, PGR, PIK3CD, PNRC1, POLE, PTCH1, PTPRT, RAD51D, RAF1, RUNX1T1, SLX4, SMARCA4, SNCAIP, STAT5B, TERT, TET1, TGFBR1, TMPRSS2, TSHR, UGT1A1, VHL
Column: 13000_2024_1558_MOESM1_ESM.xlsx-Sheet1-Unnamed_2

Genes (59): AKT1, AMER1, ATR, ATRX, BAP1, BCL2, BRAF, BRCA2, CALR, CCNE1, CDK4, CDKN2A, CHD2, CTNNB1, CUL3, DDR2, DNMT3B, ETV4, FANCA, FANCL, FAS, FGF10, FYN, GATA6, H1-2, H3C12, IRF2, JAK3, KEAP1, KMT2C, LYN, MERTK, MSH2, MTAP, NEGR1, NF2, NOTCH1, NUTM1, PAK1, PHOX2B, PIK3R1, PMS2, PPARG, PPP2R1A, PTEN, QKI, RAD54L, RARA, RPA1, SF3B1, SMARCA4, SMARCB1, SOX10, STK40, TET2, TGFBR2, TP53, TYRO3, WRN
Column: 13000_2024_1558_MOESM1_ESM.xlsx-Sheet1-Unnamed_3

Genes (60): AKT2, ARFRP1, AURKA, B2M, BARD1, BCL2L2, BRIP1, CARD11, CCN6, CD274, CDKN1B, CDKN2B, CHD4, CUL4A, DNMT3A, DOT1L, ERCC1, ETV5, FANCC, FGF12, FH, FOXL2, GEN1, GID4, H2BC5, H3C13, IDH1, IFNGR1, IRF4, KDM5C, KRAS, LATS1, MAP2K1, MET, MGA, MSH3, MTOR, NFE2L2, NKX3-1, NOTCH2, NTRK2, PAK3, PALB2, PIK3C2B, POLD1, PPP2R2A, PPP6C, PTPN11, RAB35, RAD50, RB1, RPTOR, SGK1, SMARCB1, SOX17, STK11, SUFU, TIPARP, TOP1, XRCC2
Column: 13000_2024_1558_MOESM1_ESM.xlsx-Sheet1-Unnamed_4

Genes (58): AKT3, ARID1B, AURKB, BLM, BRCA1, BRCA2, CASP8, CD79B, CDK12, CDKN2A, CHD1, CIC, CXCR4, EED, EGFR, ERCC2, ETV6, FANCD2, FGF14, FLCN, FOXO1, GPS2, H3-4, H3C1, IGF1, IRS1, KDM6A, LATS2, LRP1B, MAP2K2, MLH1, MSH6, MUTYH, NFKBIA, NOTCH3, NOTCH4, NTRK3, PAK5, PARP1, PIK3C2G, PMS1, PRDM1, RAC1, RAD21, RAD51, RAD51B, RBM10, RET, RSPO2, SH2B3, SMO, SOX2, TAF1, TMEM127, TNFAIP3, TOP2A, XIAP, XRCC3
Column: 13000_2024_1558_MOESM1_ESM.xlsx-Sheet1-Unnamed_5

Genes (53): ALK, ARID2, AXL, BCOR, BMPR1A, BRCA2, BRD4, CBFB, CDH1, CHEK1, CRLF2, CYLD, EIF1AX, EMSY, ERCC3, EWSR1, FANCA, FANCE, FGF19, FH, FOXP1, GNA11, GRIN2A, H3C2, HLA-A, IGF1, JUN, KDR, MAP2K4, MDM2, MITF, MUTYH, MYC, NPM1, PALB2, PARP2, PBRM1, PIK3C3, PMS2, PPP2R2A, RAD51B, RAD51C, RAF1, RASA1, RECQL4, SDHA, SH2D1A, SPOP, TBX3, TNFRSF14, TP53, XPO1, YES1
Column: 13000_2024_1558_MOESM1_ESM.xlsx-Sheet1-Unnamed_6

Genes (57): APC, ARID5B, B2M, BCORL1, BRCA1, BRIP1, CD79A, CDK12, CHEK2, CSF3R, CYP17A1, EIF4E, EP300, ERCC4, EZR, FANCF, FAT1, FGF23, FLCN, FUBP1, GNA13, H3C3, HLA-B, HOXB13, IKBKE, IL7R, KAT6A, KEAP1, MAF, MAP3K1, MDM4, MKNK1, MPL, MYCL, NBN, NOTCH1, NSD1, PARP3, PBRM1, PIK3CG, POLD1, PRKAR1A, PRKCI, RAD51B, RAD51C, RAD51D, REL, RET, SDHAF2, SHQ1, SPEN, SRC, TCF3, TP63, TSC1, YAP1, ZBTB16
Column: 13000_2024_1558_MOESM1_ESM.xlsx-Sheet1-Unnamed_7

Genes (54): AR, ASXL1, BAP1, BIRC3, BRCA2, BTK, CCND1, CDH18, CDK4, CREBBP, CSMD1, DICER1, EPCAM, EPHA5, FANCG, FGF19, FGF3, FGFR1, FLT1, GNAQ, GSK3B, H3C4, HLA-C, IKZF1, KDM5A, KIT, MAPK1, MLH1, MST1, MYCN, NF1, NRAS, NSD2, PALB2, PDCD1LG2, PDGFRA, PIK3R2, POLE, PRKN, RAD51C, RAD51D, RAD54L, RHEB, RHOA, ROS1, SDHB, SLIT2, SPTA1, SRSF2, TCF7L2, TRAF2, TSC2, ZBTB2, ZNRF3
Column: 13000_2024_1558_MOESM1_ESM.xlsx-Sheet1-Unnamed_8

Genes (57): ARAF, ASXL2, BARD1, BRD7, CBL, CD274, CDK3, CDK6, CRKL, CSMD3, DDR1, EGFR, EPHA2, EPHA7, ERRFI1, FANCA, FANCL, FGF3, FGF4, FGFR2, FLT3, GATA1, GNAS, H3-3A, H3C6, HNF1A, IL10, INPP4B, KEL, KMT2D, MALT1, MAPK3, MAX, MRE11, MYD88, MYOD1, NF2, NRG1, NSD3, PCDH11X, PDGFRB, PIK3R3, PMS1, PPM1D, PTPRD, RAD54L, RICTOR, RPS6KA4, RSPO2, SDHC, SMAD2, STAG2, TEK, TRAF7, U2AF1, VHL, ZNF217
Column: 13000_2024_1558_MOESM1_ESM.xlsx-Sheet1-Unnamed_9

Paper: PMC11463123
